Source: Rummagene, which extracts columns of genes from supplementary tables. Genes are given as human symbols even where the study used another organism, and not in the table's order.

Genes (28): G6PD RPSA HSPA5 HSPB1 PSMA2 HSPD1 CCT5 PSMB2 PDIA3 HSPA8 GSR PCNA HSPA9 PSMD4 CCT7 TXNRD1 HADHA HSPA1A FKBP1A NME1 HSPA4 PPIA CCT2 PDIA6 GSTP1 P4HB COPS4 HSP90B1
Column: BMRI2015-628158.nxml--Gene_name
Caption: overlapping with the genes investigated by RNA array used in this study (see Supplemental **Table 1**)  Proteins and transcripts analyzed by 2D-DIGE and mRNA expression microarraysRefSeqMean ratio(1)Increased protein abundance (proteomics ratio > 1)Increased gene expression (transcriptomics ratio > 1)HSPA8HSPB1GSTP1GSRPDIA3Decreased gene expression (transcriptomics ratio < 1)CCT5PSMB2HSPA5P4HBPDIA6COPS4HSPD1RPSADecreased protein abundance (proteomics ratio < 1)HSPA9HSPA1AG6PDCCT2TXNRD1NME1CCT7PSMA2FKBP1APPIAPCNAHADHAPSMD4HSP90B1HSPA4

Paper: PMC4606138
